Source: Rummagene, which extracts columns of genes from supplementary tables. Genes are given as human symbols even where the study used another organism, and not in the table's order.

Genes (24): ACVRL1 ACRV1 ACTA2 ACE2 ACP1 ADA ACOT13 ACY3 ACTN2 ACRBP ADAM12 ACP5 ACYP1 ACSL1 ACOX1 ACTN4 ADA2 ACY1 ADAM23 ACHE ADAM8 ACP6 ADAM22 ADAM15
Column: JAH3-15-e050850-s002.pdf-15-ACE

Genes (24): ADAMTS4 ADM ADCYAP1R1 ADGRE5 ADAMTS1 ADGRE1 ADH4 ADAMTS8 ADGRV1 ADAMTSL4 ADGRE2 ADIPOQ ADAMTSL2 ADGRF5 ADAMTSL5 ADH1B ADGRG2 ADAMTS15 ADGRD1 ADGRB3 ADD1 ADAMTS13 ADGRG1 ADAMTS16
Column: JAH3-15-e050850-s002.pdf-16-ADAM9

Genes (24): AGXT AGT AGRP AIF1L AIF1 AFAP1 AIFM1 AK1 AHSP AHNAK2 AGBL2 AKAP12 AGR2 AHSA1 AK2 AFM AGR3 AHCY AFP AIDA AHSG AHNAK AGRN AGER
Column: JAH3-15-e050850-s002.pdf-17-ADRA2A

Genes (24): AKT3 AMFR AMIGO2 AKR1C4 AMBP AMIGO1 ALCAM ALPP AKR7L AMN AMBN AMDHD2 ALDH3A1 ALMS1 AKT1S1 AKT2 AMOTL2 AKR1B10 AMPD3 AMOT ALDH1A1 ALDH2 ALDH5A1 ALPI
Column: JAH3-15-e050850-s002.pdf-18-AKR1B1

Genes (23): ANXA2 ANXA5 ANGPTL4 ANG ANGPTL7 ANGPTL2 ANXA10 ANKRA2 AMY2A AOC1 AMY2B ANXA11 ANGPTL1 ANK2 ANGPTL3 ANPEP ANGPT2 ANXA3 ANKMY2 ANXA1 ANGPT1 ANKRD54 ANXA4
Column: JAH3-15-e050850-s002.pdf-19-AMY1A_AMY1B_AMY1C

Genes (24): APLP1 APCS APRT APOM APOA4 AP1G2 APEX1 APOBR APOD AP3B1 APOL1 APPL2 APOA2 APOC1 APOF ARAF AP3S2 APP APOA1 APOB APBB1IP AP2B1 APOH APOE
Column: JAH3-15-e050850-s002.pdf-20-AOC3

Genes (24): ARG2 ARG1 ARL13B ARHGEF1 ART5 ARFIP1 ARID4B ARSA ARHGAP5 ARL2BP BMAL1 ARHGEF12 ART3 ARHGAP30 ARHGAP25 ARHGAP45 ARF6 ARNT ARMCX2 ARID3A ARHGAP1 ARHGEF10 ARSB ARHGEF5
Column: JAH3-15-e050850-s002.pdf-21-AREG

Genes (24): ATP5F1D ASS1 ATP5IF1 ATP6AP2 ATP2B4 ASPN ATG4A ATP1B4 ASAH2 ATP1B3 ASPSCR1 ASGR2 ATF2 ATOX1 ASRGL1 ATP5PO ATP1B1 ASAH1 ATP6V1D ASGR1 ATG16L1 ATP6V1F ATF4 ATP1B2
Column: JAH3-15-e050850-s002.pdf-22-ARTN

Genes (24): B3GAT3 BAIAP2 ATXN2 BACH1 AXL ATRAID AZU1 B4GAT1 AZI2 ATXN10 ATRN ATXN2L BAG3 ATXN3 B3GNT7 BABAM1 BAG6 ATP6V1G2 AXIN1 B2M BAMBI BANK1 BAG4 B4GALT1
Column: JAH3-15-e050850-s002.pdf-23-ATP6V1G1

Genes (24): BCAT1 BATF BECN1 BCAT2 BDNF BGN BHMT2 BCL7A BEX3 BGLAP BCL7B BIN2 BCR BHLHE40 BCHE BCL2L1 BCL2L11 BCAM BAX BCL2L15 BCL2 BCAN BIRC2 BID
Column: JAH3-15-e050850-s002.pdf-24-BAP18

Genes (23): BLOC1S2 BPIFB1 BOLA1 BNIP2 BRD3 BOC BMP10 BLOC1S3 BMP6 BRD2 BRSK2 BRAP BMPER BRME1 BPIFA2 BMP4 BRK1 BPIFB2 BNIP3L BRD1 BRDT BLNK BLVRB
Column: JAH3-15-e050850-s002.pdf-25-BLMH

Genes (22): C2CD2L C1QTNF5 C1QTNF9 C1QL2 C1S BTD BTN2A1 BSND C1GALT1C1 C1QTNF6 BTC C1QTNF1 BST2 C1RL C1QA C1QBP C1R BTLA BTN1A1 BST1 BTN3A2 C2
Column: JAH3-15-e050850-s002.pdf-26-BSG

Genes (22): CA3 C7 CA6 CA5A C9 CA12 CA8 C4BPB CA13 CABP2 CA2 CA7 CA1 CA4 C5 C3 CACNA1H CA11 CA9 CACNA1C CA14 C8B
Column: JAH3-15-e050850-s002.pdf-27-C2ORF69

Genes (24): CAPN3 CASP10 CAPG CALB2 CAPS CACNB3 CAMKK1 CALCOCO2 CAMLG CALCB CARHSP1 CALB1 CASP3 CALCOCO1 CASP2 CANT1 CASP1 CALY CASP4 CACYBP CAMSAP1 CADPS CALCA CASC3
Column: JAH3-15-e050850-s002.pdf-28-CACNB1

Genes (24): CCL15 CCL14 CCL18 CCL19 CCL17 CCAR2 CCDC50 CC2D1A CBS CASP9 CBX2 CCDC80 CCDC134 CCL16 CBLN4 CBLN1 CAT CCL13 CCER2 CASQ2 CASP8 CCDC28A CBLIF CCL11
Column: JAH3-15-e050850-s002.pdf-29-CASP7

Genes (24): CCL4 CCN4 CCT5 CCL27 CCND2 CCNE1 CCL5 CCL26 CCL23 CCN1 CCL22 CCL21 CCL28 CCS CCL8 CCL24 CCN2 CCL3 CCL25 CCN5 CCL20 CCL7 CCN3 CD101
Column: JAH3-15-e050850-s002.pdf-30-CCL2

Genes (24): CD209 CD28 CD22 CD274 CD160 CD226 CD14 CD27 CD276 CD163 CD200 CD300E CD164 CD2AP CD300C CD248 CD177 CD300A CD2 CD1C CD164L2 CD207 CD244 CD200R1
Column: JAH3-15-e050850-s002.pdf-31-CD109

Genes (24): CD33 CD55 CD40 CD40LG CD7 CD34 CD46 CD69 CD5L CD4 CD58 CD3G CD3E CD48 CD6 CD38 CD302 CD70 CD300LG CD36 CD5 CD3D CD63 CD59
Column: JAH3-15-e050850-s002.pdf-32-CD300LF

Genes (24): CD99 CD80 CD83 CDA CDH15 CD84 CD8A CDC26 CDH17 CDC42BPB CDH1 CD82 CD99L2 CDAN1 CDC123 CD86 CD79B CDC27 CD74 CDC25A CDCP1 CD93 CDH2 CDC37
Column: JAH3-15-e050850-s002.pdf-33-CD72

Genes (24): CEACAM20 CEACAM3 CDH4 CEACAM5 CDKL5 CDHR2 CDH3 CEACAM1 CDKN1A CDHR1 CDK1 CEACAM21 CDK5RAP3 CEACAM18 CDH5 CDH23 CDHR5 CDON CDKN2D CEACAM19 CDH6 CDSN CEACAM16 CDNF
Column: JAH3-15-e050850-s002.pdf-34-CDH22

Genes (24): CEP350 CEP170 CEP43 CEP152 CEBPA CEP85 CERT1 CES1 CPAP CEP20 CELSR2 CES3 CEP112 CELA2A CENPF CEP164 CEMIP2 CES2 CEND1 CEBPB CEP290 CELA3A CEACAM8 CETN2
Column: JAH3-15-e050850-s002.pdf-35-CEACAM6

Genes (23): CHIT1 CHGB CFHR5 CFHR2 CFP CFC1 CHCHD10 CHGA CHM CHAD CFH CHAC2 CGREF1 CHEK2 CHI3L1 CFHR4 CGN CFB CGA CFI CHCHD6 CHL1 CFD
Column: JAH3-15-e050850-s002.pdf-36-CETN3

Genes (23): CIT CLEC3B CKB CLEC10A CHRDL2 CKAP4 CLC CLEC2L CLASP1 CLEC14A CILP CINP CHRDL1 CHRM1 CLEC4A CLEC11A CHP1 CLEC12A CIRBP CLEC1A CHMP6 CLEC1B CIAPIN1
Column: JAH3-15-e050850-s002.pdf-37-CHMP1A

Genes (24): CLEC4D CLSPN CLEC7A CLTA CLEC4G CLEC6A CLU CLPP CLUL1 CLIP2 CMIP CNDP1 CLGN CLINT1 CLEC4M CLSTN3 CLEC5A CLIC5 CMC1 CLMP CLSTN2 CLSTN1 CLNS1A CLPS
Column: JAH3-15-e050850-s002.pdf-38-CLEC4C

Genes (24): CNTN4 CNTN1 CNTN5 COL5A1 COL4A4 COCH COL15A1 CNST COL4A1 CNTF COL6A3 CNTNAP4 CNTN3 COL1A1 COL3A1 CNP COL18A1 CNTN2 CNTNAP2 COL28A1 COL2A1 CNPY2 CNPY4 COL24A1
Column: JAH3-15-e050850-s002.pdf-39-CNGB3

Genes (24): CORO1A COPE CPE COL9A2 CPPED1 CPA1 CPA4 COMMD1 COX6B1 CPOX COQ7 CORO6 CPQ COMMD9 CPA2 COMP CPLX2 CPB2 CPM COX5B COPB2 CPB1 COMT COLEC12
Column: JAH3-15-e050850-s002.pdf-40-COL9A1

Genes (24): CRISP3 CRISP2 CRHR1 CPXM2 CPVL CRKL CRELD2 CRLF1 CR2 CRTAM CRTAC1 CRIP2 CREG1 CRH CREBZF CRHBP CPXM1 CRELD1 CRACR2A CRNN CR1 CRIM1 CRADD CREB3
Column: JAH3-15-e050850-s002.pdf-41-CPTP

Genes (24): CSF3R CSDE1 CSF2RB CSF2 CST6 CSPG5 CRX CSF1R CRYZL1 CRYBB2 CSF3 CSNK2A1 CSPG4 CRYM CST1 CSNK1D CST5 CSRP3 CRYBB1 CSH1 CST3 CRYGD CSF1 CSF2RA
Column: JAH3-15-e050850-s002.pdf-42-CRTAP

Genes (23): CTSF CTSO CTSC CUZD1 CTF1 CTSB CTSZ CX3CL1 CTLA4 CTSV CSTB CTHRC1 CTSE CWC15 CTSH CTRC CTSD CTBS CTRB1 CTNNA1 CTRL CTSL CTSS
Column: JAH3-15-e050850-s002.pdf-43-CST7

Genes (24): CXCL5 CYB5A CXCL17 CXCL13 CYP24A1 DAPK2 CYB5R2 CXCL10 DAB2 CYTH3 CXCL11 CXCL12 DAAM1 CXCL14 CXCL6 DAPP1 CXCL1 CXCL3 CXCL8 DAND5 CYTL1 DAG1 CXCL16 CXCL9
Column: JAH3-15-e050850-s002.pdf-44-CXADR

Genes (24): DDT DDA1 DDI2 DCTN6 DBNL DCTD DCDC2C DCUN1D1 DBN1 DCTN1 DDR1 DBI DDC DCUN1D2 DCC DCBLD2 DCTN2 DCN DCLRE1C DBH DDHD2 DCTPP1 DCXR DDAH1
Column: JAH3-15-e050850-s002.pdf-45-DARS1

Genes (20): DGCR6 DEFB116 DFFA DENR DIPK1C DDX39A RIGI DIABLO DHRS4L2 DEFB118 DDX25 DENND2B DECR1 DGKA DIPK2B DDX4 DHPS DHODH DGKZ DDX53
Column: JAH3-15-e050850-s002.pdf-46-DDX1

Genes (24): DMP1 DMD DLGAP5 DNM1 DKK4 DLK1 DLG4 DNAJB1 DKKL1 DNAJB8 DNER DKK3 DNAJA4 DNAJC6 DNAJB6 DNAJA2 DNAJC9 DNAJA1 DNAJB14 DNAJB2 DNAJC21 DLL1 DLL4 DNLZ
Column: JAH3-15-e050850-s002.pdf-47-DKK1

Genes (24): DTD1 DSCAM DRAXIN DOC2B DPP7 DOK2 DPEP2 DRG2 DOCK9 DSG4 DPEP1 DNPH1 DOK1 DNPEP DSG2 DPY30 DTNB DSG3 DSC2 DPT DNMBP DPP10 DPP4 DPP6
Column: JAH3-15-e050850-s002.pdf-48-DNM3

Genes (22): DUT DUSP3 EDF1 DUSP29 DYNLT3 ECHDC3 DTX3 DTYMK EDEM2 DXO ECI2 DYNLT1 DUOX2 DYNC1H1 EDAR EDA2R ECHS1 EDDM3B EBAG9 ECM1 ECSCR ECE1
Column: JAH3-15-e050850-s002.pdf-49-DTX2

Genes (24): EDNRB EGFR EFEMP1 EFNA1 DRC8 EIF4B EHD3 EFNA4 EIF1AX EDN1 EFHD1 EGLN1 EGF EGFLAM EFNB2 EIF4E EHBP1 EEF1D EIF4EBP1 EIF2AK3 EFCAB14 EIF2S2 EIF2AK2 EGFL7
Column: JAH3-15-e050850-s002.pdf-50-EDIL3

Genes (24): ENSA ELAVL4 ENOX2 ELN ENPP6 ENG ENDOU ENAH ELOB ENTPD5 ENO3 ELAC1 ENPP7 EIF5 ENPP2 ELOA ENO2 ENTPD2 ENOPH1 EIF5A ENPEP ENPP5 ENO1 EIF4G3
Column: JAH3-15-e050850-s002.pdf-51-EIF4G1

Genes (24): ENTR1 EPHX2 ERBB4 EPO EREG EPN1 ERC2 EPGN ERCC1 EPHA2 EPPK1 EPB41L5 ERI1 ERBB3 EPHA1 ERBB2 EPCAM EPHA10 EPS8L2 ERBIN EPHA4 EPHB4 EPHB6 EP300
Column: JAH3-15-e050850-s002.pdf-52-ENTPD6

Genes (23): EXOSC10 EVPL F11 F2 EVI2B F2R EXTL1 F3 ERP44 F12 ESAM F11R F13B ESPL1 ESYT2 ERN1 ESR1 ESM1 F7 F10 EZR EVI5 ERP29
Column: JAH3-15-e050850-s002.pdf-53-ERMAP

Genes (24): FAM13A FASLG FABP1 FAM171A2 FARSA FABP6 FBN2 FADD FABP3 FAS FAM3D FCAMR FABP4 FABP5 FABP2 FAM171B FAM20A FABP9 FAP FBP1 FBLN2 FAM3B ARB2A FAM3C
Column: JAH3-15-e050850-s002.pdf-54-F9

Genes (24): FCRL2 FCRL1 FCRL5 FDX1 FCRLB FCN1 FCGR2B FES FDX2 FGA FCN2 FCRL6 FCRL3 FGF2 FCGR3B FGF12 FGD3 FETUB FCER2 FCGR2A FEN1 FGF19 FCER1A FGF16
Column: JAH3-15-e050850-s002.pdf-55-FCAR

Genes (24): FGFBP3 FKBP7 FGF5 FGF7 FGFR4 FGL1 FGFBP2 FKBP5 FGF9 FHIP2A FGF3 FGFR2 FGF6 FGF21 FGR FH FHIT FKBP4 FKBP1B FGFBP1 FGF23 FKBPL FKBP14 FIS1
Column: JAH3-15-e050850-s002.pdf-56-FGF20

Genes (24): FST FLT3LG FLT3 FOS FLT1 FLT4 FSHB FOLR3 FNTA FMNL1 FOLH1 FRMD4B FOXO3 FN1 FNDC1 FOLR2 FRZB FMR1 FOLR1 FOXJ3 FRMD7 FOXO1 FOSB FLRT2
Column: JAH3-15-e050850-s002.pdf-57-FLI1

Genes (23): GAL FTCD FUOM GABARAP GABARAPL1 GAGE2A GALNT10 FUCA1 FZD8 GAD1 FSTL3 GAD2 FUT8 GABRA4 FXYD5 FXN GADD45B FUS FUT1 FURIN FZD10 GADD45GIP1 FYB1
Column: JAH3-15-e050850-s002.pdf-58-FSTL1

Genes (24): GBP2 GAMT GALNT5 GALNT7 GAPDH GDF15 GCNT1 GART GBP6 GATA3 GCG GCHFR GAST GC GASK1A GCC1 GBA1 GATD3 GAS2 GBP4 GCLM GBP1 GALNT3 GAS6
Column: JAH3-15-e050850-s002.pdf-59-GALNT2

Genes (24): GFER GFAP GGA1 GIMAP8 GHR GHRHR GIMAP7 GFRA2 GET3 GID8 GH2 GHRL GGCT GFOD2 GGACT GGH GFRA3 GH1 GGT5 GFRA1 GDNF GIGYF2 GGT1 GFRAL
Column: JAH3-15-e050850-s002.pdf-60-GDF2

Genes (24): GMPR2 GMPR GLRX GM2A GLRX5 GIPR GLOD4 GLYR1 GLB1 GNE GLP1R GLA GNLY GLO1 GJA8 GLT8D2 GIPC2 GKN1 GLI2 GMFG GNGT1 GIPC3 GNAS GIT1
Column: JAH3-15-e050850-s002.pdf-61-GIP

Genes (24): GP1BB GPKOW GPA33 GPC5 GPD1 GORASP2 GP6 GOLGA3 GPC1 GP1BA GOPC GP5 GP2 GPNMB GNPDA2 GPI GPHA2 GOT1 GOLM2 GPR101 GPR158 GPR37 GPIHBP1 GPR15LG
Column: JAH3-15-e050850-s002.pdf-62-GNPDA1

Genes (24): GRAP2 GSTT2B GRP GRHPR GSTP1 GRSF1 GYS1 GTPBP2 GSTA3 GSN GUCA2A GSAP GRPEL1 GRIK2 GUK1 GSTA1 GUCY2C GUSB GSR GSTM4 GRIN2B GRK5 GRN GTF2IRD1
Column: JAH3-15-e050850-s002.pdf-63-GPRC5C

Genes (23): HEG1 HDAC8 H2AP HBQ1 HEXIM1 HDAC9 HARS1 HEPACAM2 HCLS1 HAGH HDDC2 HDGF HBZ HEBP1 HAO1 HDGFL2 HBEGF HADH HAVCR1 HEPH GZMB GZMH HAVCR2
Column: JAH3-15-e050850-s002.pdf-64-GZMA

Genes (21): HGFAC HMOX2 HIP1R HMGCS1 HMMR HNF1A HGS HIP1 HNRNPUL1 HK2 HMCN2 HMGCL HMOX1 HNMT HMBS HPCAL1 HJV HIF1A HNRNPK HHEX HPGDS
Column: JAH3-15-e050850-s002.pdf-65-HGF

Genes (24): HYOU1 HRG HRC HSBP1 HSPA2 HSP90B1 HTR1A HTRA2 HSPB1 HS6ST2 HSPA1A HS3ST3B1 HSD17B3 ICA1 HYAL1 HSD17B14 HTR1B HSPG2 HS1BP3 HSDL2 HRAS HS6ST1 HSPB6 HSD11B1
Column: JAH3-15-e050850-s002.pdf-66-HPSE

Genes (24): ICAM5 IFNG ICAM4 IFNL2 IFNAR1 IFNL1 IFT20 ICAM3 IDS IGDCC3 IFNGR2 IFIT1 IFNW1 ID4 IDO1 IGBP1 IDI2 IDUA ICOSLG IFI30 IFNLR1 IFIT3 IFNGR1 ICAM2
Column: JAH3-15-e050850-s002.pdf-67-ICAM1

Genes (23): IGFBP6 IGLON5 IKBKG IGSF8 IGF2R IL10 IKZF2 IGHMBP2 IGFBPL1 IGSF21 IL11 IGFBP2 IL10RA IGSF3 IGFBP4 IGSF9 IL10RB IGFBP1 IGF2BP3 IGFBP3 IGFBP7 IGFL4 IGF1R
Column: JAH3-15-e050850-s002.pdf-68-IGDCC4

Genes (24): IL19 IL18RAP IL16 IL12RB1 IL17A IL17C IL15 IL15RA IL13RA1 IL17D IL1R2 IL13 IL12B IL12RB2 IL17F IL18R1 IL18 IL1A IL1R1 IL18BP IL13RA2 IL1B IL17RA IL17RB
Column: JAH3-15-e050850-s002.pdf-69-IL12A_IL12B

Genes (24): IL21R IL33 IL2 IL2RA IL31RA IL2RG IL36A IL20 IL3 IL25 IL22RA1 IL33R IL31 IL3RA IL34 IL20RB IL2RB IL32 IL36G IL36R IL22 IL1RN IL24 IL20RA
Column: JAH3-15-e050850-s002.pdf-70-IL1RAP

Genes (24): IL5RA IL6 IL4R IMPG1 INPP5D IL7 IL7R INSL5 INPPL1 IL6ST INSL3 IMPACT IL6R ING1 IL9 INHBB INPP5J IL5 IMPA1 IMMT INHBC INSL4 INPP1 ILKAP
Column: JAH3-15-e050850-s002.pdf-71-IL4

Genes (24): ITGB6 ISM2 ISLR2 ITGB1BP2 IQGAP2 IRAK1 ITGAV ITGAX ITGA5 IRAK4 ITGB7 ITGB1 ITGA2 IST1 IRAG2 IPCEF1 ITGB2 ITGAM ITGB5 ITGA6 ITGB1BP1 ISM1 ITGA11 ITGAL
Column: JAH3-15-e050850-s002.pdf-72-INSR

Genes (24): JMJD1C ITPRIP KCNIP4 ITPR1 JAM3 JPT2 KAZN JAM2 ITIH1 ITIH4 KDM3A IZUMO1 IVD KCNH2 KCNC4 ITM2A ITPA JUN KDR ITIH5 KAZALD1 JCHAIN ITIH3 KCTD5
Column: JAH3-15-e050850-s002.pdf-73-ITGBL1

Genes (24): KIR2DL3 KITLG KIAA1549L KIT KIR2DS4 KIF1C KLK10 KIR3DL1 KLHL41 KLF4 KIR3DL2 KIRREL1 KIF22 KIRREL2 KLB KIF20B KIAA1549 KIFBP KHK KLK1 KIR2DL2 KIAA0319 KIAA2013 KHDC3L
Column: JAH3-15-e050850-s002.pdf-74-KEL

Genes (24): KRT6C KLK3 KLK6 KYAT1 KLRD1 KRT5 KLRF1 KLK14 KRT17 KLKB1 KLK15 KLRB1 KLK13 KLK4 KLK12 KLRK1 KYNU KRT19 KLK7 KRT18 KRT8 KLK8 KLRC1 KRT14
Column: JAH3-15-e050850-s002.pdf-75-KLK11

Genes (24): LCN15 LAMTOR5 LACTB2 LAMP1 L3HYPDH LAT2 LAMP3 LAMA1 LACRT LAIR2 LARP1 LAYN LAP3 LAT LAMA4 LAIR1 LBP LAG3 LATS1 LBR LCN2 LAMB1 LAMP2 LCAT
Column: JAH3-15-e050850-s002.pdf-76-L1CAM

Genes (23): LILRA2 LIF LEP LGALS8 LGALS3 LECT2 LDLRAP1 C6orf58 LGALS3BP LETM1 LHB LELP1 LGALS1 LDLR LEFTY2 LGALS4 LIFR LEPR LILRA3 LEO1 LHPP LGMN LGALS9
Column: JAH3-15-e050850-s002.pdf-77-LCP1

Genes (24): LILRB5 LRP1 LRP11 LMOD2 LPL LMOD1 LILRB4 LRIG3 LILRA6 LRG1 LMNB2 LMNB1 LRFN2 LILRB2 LILRA5 LONP1 LIPF LRIG1 LILRB1 LRCH4 LPP LPA LPCAT2 LPO
Column: JAH3-15-e050850-s002.pdf-78-LILRA4

Genes (24): LRTM1 LTA4H LY6D LTO1 LRTM2 LRRC59 LSP1 LRRC38 LY75 LTBP3 LUZP2 LXN LRP2BP LRRC25 LRRN1 LSM8 LRPAP1 LTA LSM1 LTBR LTB LRRC37A2 LRRFIP1 LTBP2
Column: JAH3-15-e050850-s002.pdf-79-LRP2

Genes (24): MANF MAG LYSMD3 MAN2B2 LYPD1 LZTFL1 MANEAL LY96 LYAR LYN MAD1L1 LYPD3 M6PR MAGED1 MAEA LYPLA2 MAN1A2 LYZL2 MANSC1 MAMDC4 LYPD8 LYVE1 MAGEA3 MAMDC2
Column: JAH3-15-e050850-s002.pdf-80-LY9

Genes (24): MAP1LC3A MCEE MAP2K1 MBL2 MARCO MATN3 MARS1 MAP1LC3B2 MAP2K6 MAVS MATN2 MAPK13 MB MAPRE3 MAPKAPK2 MAP3K5 MAX MASP1 MAP4K5 MCEMP1 MAPT MAP2 MAPK9 MCAM
Column: JAH3-15-e050850-s002.pdf-81-MANSC4

Genes (24): MFAP3L MEPE METAP2 METAP1 MEGF11 MDH1 MESD MEGF10 MEP1B MEGF9 MED18 MFAP3 MCTS1 MDK MELTF MECR C1orf56 MET MERTK MDGA1 SAXO6 MEP1A MED21 METAP1D
Column: JAH3-15-e050850-s002.pdf-82-MCFD2

Genes (23): MMP10 MGLL MICALL2 MFGE8 MIA MMP12 MIF MLLT1 MILR1 MINDY1 MITD1 MMP13 MINK1 MMP8 MMP15 MGMT MMP1 MME MFAP5 MMP7 MLN MKI67 MMP3
Column: JAH3-15-e050850-s002.pdf-83-MFAP4

Genes (24): MPHOSPH8 MNDA MN1 MRPL46 MPIG6B MNAT1 MPO MRPL24 MORN4 MOG MORF4L2 MRC1 MSLN MRPL52 MRI1 MPRIP MRPS16 MRPL28 MOCS2 MORC3 MMUT MRPL58 MPI MORF4L1
Column: JAH3-15-e050850-s002.pdf-84-MMP9

Genes (24): MTR MYCBP2 MTPN MTDH MSRA MTIF3 MUCL3 MTSS2 MYBPC1 MTHFD2 MSTN MUC13 MVK MYDGF MSR1 MYBPC2 MST1 MUC2 MSMB MXRA8 MUC16 MTUS1 MTSS1 MTHFSD
Column: JAH3-15-e050850-s002.pdf-85-MSLNL

Genes (24): NADK NAGK MYH7B MZB1 NAA80 NAAA NAGA MYL3 MYOM2 MYL11 MYL4 MZT1 MYOM3 NACC1 MYL1 MYO9B MYOM1 NAMPT NAA10 MYH9 MYO6 MYL6B NAGPA MYOC
Column: JAH3-15-e050850-s002.pdf-86-MYH4

Genes (24): NCF2 NDUFA5 NDUFS6 NDRG1 NDUFB7 NCAN NAPRT NCLN NECTIN1 NARS1 NCK2 NECTIN2 NEDD4L NCR1 NBL1 NCR3LG1 NCAM2 NCS1 NEB NECTIN4 NBN NCAM1 NDST1 NECAP2
Column: JAH3-15-e050850-s002.pdf-87-NAP1L4

Genes (24): NFYA NHLRC3 NENF NGFR NID1 NFAT5 NFKB2 NEFL NFATC3 NGF NFIC NEO1 NFATC1 NELL1 NFU1 NFX1 NEK7 NGRN NFE2 NFKB1 NFKBIE NFASC NELL2 NEXN
Column: JAH3-15-e050850-s002.pdf-88-NEDD9

Genes (24): NOTCH2 NOTCH3 NMT1 NPDC1 NOMO1 NLGN2 NMRK2 NLGN1 NPC2 NOS3 NINJ1 NME3 NOTCH1 NOP56 NIT1 NMI NME1 NOS1 NMNAT1 NPHS2 NOS2 NPHS1 NIT2 NPL
Column: JAH3-15-e050850-s002.pdf-89-NID2

Genes (23): NRN1 NPPC NPTXR NPR1 NRCAM NT5C3A NRXN3 NT5C NRP2 NT5E NSFL1C NPTN NRP1 NPTX1 NPTX2 NTRK3 NT5C1A NRGN NPY NTF3 NTF4 NRTN NTRK2
Column: JAH3-15-e050850-s002.pdf-90-NPPB

Genes (24): NXPH1 OBP2B OLFM4 OLR1 OCLN NUDT16 OGN NUBP1 NUMB OGT NUCB2 NUDT5 OFD1 OGFR OMD OGA NXPH3 NXPE4 NUDC NUDT10 ODAM NUP50 NUDT15 NUDT2
Column: JAH3-15-e050850-s002.pdf-91-NUB1

Genes (24): PADI2 OSBPL2 OXT ORM1 OTOA OPHN1 P4HB OMP OSTN OPLAH OSMR OSCAR PAFAH2 OXCT1 OTUD6B OSM PAEP OTUD7B PAGR1 PAFAH1B3 PAG1 PADI4 PACS2 OPTC
Column: JAH3-15-e050850-s002.pdf-92-OMG

Genes (24): PAPPA PAMR1 PARP1 PCDH1 PCDH12 PARK7 PARD3 PCBD1 PCDHB15 PALM PBLD PALM3 PAM PALM2AKAP2 PCDH7 PCDH9 PBK PCBP2 PAXX PCDH17 PAK4 PBXIP1 PCARE PALLD
Column: JAH3-15-e050850-s002.pdf-93-PAIP2B

Genes (24): PDCL2 PDE5A PCYT2 PDE1C PDGFRB PDGFRA PDCD6 PDAP1 PCSK9 PDCD1 PDIA3 PDCD5 PDGFA PDLIM7 PDGFB PDIA4 PDP1 PDCD1LG2 PDIA5 PCSK7 PDE4D PDGFC PDLIM5 PDIA2
Column: JAH3-15-e050850-s002.pdf-94-PCNA

Genes (24): PEPD PGLYRP1 PDZD2 PGR PEAR1 PENK PER3 PGA4 PGD PDZK1 PF4 PGF PDXDC1 PFDN4 PECAM1 PEBP1 PGLYRP4 PFKFB2 PGLYRP2 PECR PHACTR2 PFDN2 PFDN6 PGM2
Column: JAH3-15-e050850-s002.pdf-95-PDRG1

Genes (24): PLA2G7 PIBF1 PLA2G4A PHYKPL PIK3IP1 PKD1 PLA2G15 PILRA PLA2G2A PI16 PKLR PIKFYVE PLA2G1B PHOSPHO1 PIK3AP1 PIGR PINLYP PHLDB2 PKN3 PITHD1 PLA2G10 PILRB PKD2 PI3
Column: JAH3-15-e050850-s002.pdf-96-PHLDB1

Genes (24): PLAUR PMVK PM20D1 PMS1 PLPBP PLIN1 PLG PLB1 PLXNB3 PLCB1 PLXDC1 PLAU PLXDC2 PNLIPRP1 PLSCR3 PLTP PLIN3 PNLIP PLEKHO1 PMCH PLXNB2 PMM2 PLXNA4 PLCB2
Column: JAH3-15-e050850-s002.pdf-97-PLAT

Genes (24): POLR2A PON1 PPIB PNMA1 POMC PON3 PON2 PPL PPIF PPBP PNMA2 POSTN PODXL PPCDC PPM1A PPM1F PNPT1 PPP1CC PPM1B PPIE PPME1 PODXL2 POLR2F POF1B
Column: JAH3-15-e050850-s002.pdf-98-PNLIPRP2

Genes (24): PRG2 PPP2R5A PPP1R2 PRAP1 PPP1R14A PPY PRDX6 PPP1R12B PRELP PRAME PRDX3 PPT1 PRG3 PRKAB1 PRDX1 PRC1 PRDX2 PPP1R9B PREB PRDX5 PPP1R14D PQBP1 PRCP PPP3R1
Column: JAH3-15-e050850-s002.pdf-99-PPP1R12A

Genes (24): PRKG1 PRKAR2A PROS1 PRUNE2 PRTG PROCR PRTN3 PRR4 PRTFDC1 PRKCQ PRL PRKD2 PRSS27 PROC PROK1 PRSS2 PRRT3 PRSS22 PRSS53 PRKRA PRR5 PRKAR1A PRSS8 PRND
Column: JAH3-15-e050850-s002.pdf-100-PRKAG3

Genes (24): PTEN PSCA PSMD5 PSME2 PSAPL1 PSMC3 PSPN PSTPIP2 PTGES2 PTGDS PSMG4 PSME1 PSMG3 PTH PSMA1 PTN PSMD1 PSMD9 PTGR1 PTK7 PTH1R PSG1 PSRC1 PSIP1
Column: JAH3-15-e050850-s002.pdf-101-PSAP

Genes (24): PTRHD1 PTPRF PYDC1 PTPN1 PTPRZ1 PTPRC PYY PTPRK PTPN9 PTPRS PVALB PTS PTPRM PXDNL PTPRH PTPRN2 PXN PTPRR PTPRB PVR PTPN6 PZP PTX3 PTTG1
Column: JAH3-15-e050850-s002.pdf-102-PTP4A3

Genes (24): QSOX1 RAB2B RAB44 RAB6B RAB37 RAB27B RALY QPCT RABGAP1L RAB10 RABEPK RAB3GAP1 RALB RANBP2 RANGAP1 RAB6A RAB33A RAD23B RAB11FIP3 RAC3 RABEP1 RANBP1 RAD51 RAB39B
Column: JAH3-15-e050850-s002.pdf-103-QDPR

Genes (24): RARRES1 RASSF2 RASA1 RBP2 RBPMS2 RARRES2 RAPGEF2 RBM17 REG1A REEP4 RCC1 RBPMS RCOR1 RBP1 REG1B RBKS RBP5 RBM19 REG3A RBM25 RBFOX3 RBP7 RECK RASGRF1
Column: JAH3-15-e050850-s002.pdf-104-RAP1A

Genes (24): RFC4 RGS8 RELB RGCC RGL2 RLN2 RILPL2 RILP RIPK4 RIDA RICTOR RGMA REN RET REG4 RELT RLN1 REXO2 RGS10 RGMB REST REPS1 RHOC RETN
Column: JAH3-15-e050850-s002.pdf-105-REG3G

Genes (24): RPS10 RNF31 ROBO4 RNF149 RPE RNASET2 RPA2 RNASEH2A RP2 ROR1 RNASE3 ROBO2 RNF168 RNASE6 RNF4 RNASE10 RNASE4 RNF5 RNF41 RNF43 RPGR RPL14 RRAS ROBO1
Column: JAH3-15-e050850-s002.pdf-106-RNASE1

Genes (24): SAA4 SAFB2 S100A16 SAMD9L RTBDN S100A14 S100G S100A12 RUVBL1 RYR1 RRM2B RSPO1 SAG RRP15 S100A11 RWDD1 RTN4R S100A3 S100P RTN4IP1 S100A4 RTKN2 RSPO3 S100A13
Column: JAH3-15-e050850-s002.pdf-107-RRM2

Genes (24): SCARF1 SCIN SCG3 C1orf116 SCGB3A2 SCGB2A2 SATB1 SCGB3A1 SCGB1A1 SART1 SCARB2 SCARF2 SCN3A SCG2 SAT1 SCGN SCARA5 SCN2A SBSN SCLY SCN2B SCARB1 SAT2 SCAMP3
Column: JAH3-15-e050850-s002.pdf-108-SAP18

Genes (24): SELL SEMA4C SCRIB SCN4B SELPLG SDHB SDK2 SCP2 SDCCAG8 SEMA6C SEL1L SCRG1 SEMA3G SCT SDC1 SCPEP1 SEMA3F SELE SEMA4D SCRN1 SELENOP SEC31A SELP SDC4
Column: JAH3-15-e050850-s002.pdf-109-SCN3B

Genes (24): SERPINA11 SEPTIN7 SERPINB9 SERPINA5 SERPINE2 SERPINA9 SERPINB8 SERPINE1 SERPINF2 SEPTIN3 SEPTIN9 SEPTIN8 SERPINB6 SERPINB1 SERPINA4 SERPINA7 SERPINA3 SERPINA6 SERPINF1 SERPINB5 SERPINA12 SERPIND1 SERPINA1 SERPINC1
Column: JAH3-15-e050850-s002.pdf-110-SEMA7A

Genes (24): SEZ6 SHBG SH3GL3 SHD SERPINI1 SFTPA2 SEZ6L2 SH3BP1 SHC1 SFTPA1 SEZ6L SETMAR SH2B3 SESTD1 SH3GLB2 SERPINI2 SERPINH1 SGSH SH3BGRL2 SFTPD SFRP1 SF3B4 SFRP4 SH2D1A
Column: JAH3-15-e050850-s002.pdf-111-SERPING1

Genes (24): SKAP2 SIRT1 SIGLEC10 SHMT1 SIRT2 SHPK SIGLEC7 SKAP1 SLAMF1 SIAE SIL1 SIGLEC5 SIGLEC8 SIRPA SIGLEC9 SIGLEC1 SHISA5 SIT1 SLA2 SIRPB1 SIGLEC6 SKIC2 SIGLEC15 SIRT5
Column: JAH3-15-e050850-s002.pdf-112-SHH

Genes (24): SLITRK1 SLITRK2 SLC44A4 SLIRP SLAMF8 SLC39A5 SLAMF7 SLC4A1 SLC34A3 SLC13A1 SLC28A1 SLIT2 SLMAP NHERF1 SLC16A1 SLC12A2 SLITRK6 NHERF2 SLC27A4 SLURP1 SLK SLC51B SLC39A14 SLC1A4
Column: JAH3-15-e050850-s002.pdf-113-SLAMF6

Genes (24): SNAPIN SMC3 SNRPB2 SNAP25 SMPDL3A SMAD2 SNU13 SMS SMPDL3B SMPD3 SMOC2 SMAD3 SNX15 SNAP29 SNCG SMTN SMARCA2 SMOC1 SNCA SMAD5 SMPD1 SNED1 SNAP23 SMNDC1
Column: JAH3-15-e050850-s002.pdf-114-SMAD1

Genes (23): SPINK1 SPARC SNX9 SNX2 SOX2 SORD SPINK4 SOX9 SOWAHA SORBS1 SORCS2 SOD1 SPINK2 SPAG1 SORT1 SOD2 SOD3 SPART SNX5 SPARCL1 SOST SPESP1 SPINK5
Column: JAH3-15-e050850-s002.pdf-115-SNX18

Genes (24): SPRED2 SPOCK1 SSC4D SSC5D SSBP1 SRC SSH3 SPON2 SRP14 SRPK2 SPINK8 SPRR3 SPINT1 SPINT3 SPINT2 SPTBN2 SPTLC1 SPP1 SPRY2 SSB SPON1 SPRR1B SRPX SPRING1
Column: JAH3-15-e050850-s002.pdf-116-SPINK6

Genes (24): STK4 STIP1 STX16 STX4 STAMBP STX1B STX6 ST13 STX3 STEAP4 STAT5B STAM STC1 STAT2 STOML2 STX5 STAU1 ST3GAL1 STK24 STAB2 STC2 ST6GAL1 STK11 ST8SIA1
Column: JAH3-15-e050850-s002.pdf-117-SSNA1

Genes (24): SV2A TAB2 STXBP3 TACSTD2 SYT1 SUGP1 SUSD1 SUOX SYNGAP1 SUGT1 SWAP70 SULT2A1 SUMF1 TACC3 SYAP1 SUSD5 SYTL4 SULT1A1 SUSD4 SUSD2 STX8 SUMF2 TADA3 STXBP1
Column: JAH3-15-e050850-s002.pdf-118-STX7

Genes (23): TCOF1 TBCA TCTN3 TBL1X TCP11 TAGLN3 TCN1 TANK TAP1 TBC1D5 TBCB TBC1D23 TALDO1 TARM1 TBR1 TCL1B TARS1 TBC1D17 TARBP2 TBCC TCN2 TAX1BP1 TCL1A
Column: JAH3-15-e050850-s002.pdf-119-TAFA5

Genes (24): TGFBR1 TFPI TGFB1 TFPI2 TFF2 TGFBR3 TEF TGFBR2 TDRKH TF TEX101 TFF3 TFAP2A TET2 TERF1 TGFB2 TDP1 TGFA TFF1 TEK TG TGFBI CIMIP4 TFRC
Column: JAH3-15-e050850-s002.pdf-120-TDO2

Genes (24): TIA1 TIGAR THPO TIE1 THRAP3 THBD TIMM8A THSD1 TIMP2 THTPA THBS4 TGOLN2 THOP1 THBS2 THAP12 TIMP4 TJAP1 TIGIT THY1 TINAGL1 TIMM10 TIMD4 TIMP3 TIMP1
Column: JAH3-15-e050850-s002.pdf-121-TGM2

Genes (24): TNC TLR1 TIPE2 TMED8 TLR4 TMEM106A TMPRSS15 TMPRSS11D TMEM25 TMED4 TMED1 TLR2 TMCO5A TK1 TMOD4 TLR3 TNFAIP2 TMEM132A TMPRSS11B TMSB10 TMPRSS5 TMED10 TNF TNFAIP8
Column: JAH3-15-e050850-s002.pdf-122-TJP3

Genes (24): TNFRSF19 TNFRSF11B TNFRSF11A TNFRSF8 TNFRSF21 TNFRSF1B TNFRSF13C TNFRSF1A TNFRSF13B TNFSF10 TNFSF12 TNFRSF9 TNFSF13B TNFRSF10C TNFRSF12A TNFSF11 TNFSF8 TNFRSF4 TNFRSF6B TNFRSF17 TNFRSF10B TNFSF14 TNFRSF14 TNFSF13
Column: JAH3-15-e050850-s002.pdf-123-TNFRSF10A

Genes (24): TPPP3 TPPP2 TPK1 TPP1 TPBGL TPD52L2 TP73 TPMT TOP1 TNNI3 TP53BP1 TPR TOR1AIP1 TOMM20 TNN TP53INP1 TNXB TNR TP53I3 TNPO1 TP53 TOP2B TOP1MT TPM3
Column: JAH3-15-e050850-s002.pdf-124-TNIP1

Genes (24): TREML1 TRIM5 TPT1 TRIM40 TRIM24 TREH TRIM26 TREML2 TRDMT1 TRAF3 TSC1 TRAF3IP2 TSC22D1 TRIAP1 TRAF2 TPSG1 TREM2 TRPV3 TSHB TRIM21 TPSAB1 TRIM25 TPSD1 TRIM58
Column: JAH3-15-e050850-s002.pdf-125-TPRKB

Genes (24): TSPAN1 TYMP TTN TXNDC15 TSNAX TSPAN7 TSPAN15 TTR TXLNA TST TYRO3 UBAC1 TTF2 TXNDC5 TUBB3 TXNRD1 TSPAN8 TXK TXNL1 TSPYL1 TYRP1 TXN TXNDC9 TWF2
Column: JAH3-15-e050850-s002.pdf-126-TSLP

Genes (24): UNC5D UBXN1 UHRF2 UNG UXS1 UMOD USO1 UROD UPK3BL1 USP28 VAMP5 ULBP2 UFD1 UGDH UPB1 UBE2L6 UBQLN3 UPK3A USP25 USP47 UBE2Z UROS USP8 UNC79
Column: JAH3-15-e050850-s002.pdf-127-UBE2B

Genes (24): VCPKMT VPS28 VASN VEGFA VEGFD VMO1 VAV3 VPS53 VEGFC VPS37A VAT1 VASP VPS4B VGF VSIG10 VCAM1 VCAN VASH1 VNN2 VEGFB VIM VIT VIPR1 VNN1
Column: JAH3-15-e050850-s002.pdf-128-VAMP8

Genes (24): WAS WARS1 WASL VSIG2 VWA1 WASHC3 WFDC1 VSTM1 VTI1A VSTM2B WDR46 VSIR VWA5A WASF1 VSNL1 VTA1 WASF3 VWC2L VSIG4 VSTM2L VTCN1 VWF WFDC12 VWC2
Column: JAH3-15-e050850-s002.pdf-129-VSIG10L

Genes (24): YWHAQ XG WIF1 ZCCHC8 WFIKKN1 YOD1 ZHX2 YY1 WFIKKN2 ZFYVE19 XIAP ZBP1 XCL1 WWP2 WNT9A YJU2 YARS1 YTHDF3 ZBTB16 YES1 ZBTB17 YAP1 XRCC4 XPNPEP2
Column: JAH3-15-e050850-s002.pdf-130-WFDC2

Genes (20): ACAA1 ZNF830 ZNRF4 ABO ZP3 ZP4 ACADM AARSD1 ZPR1 ABHD14B ABRAXAS2 AAMDC ACAN ABCA2 ACE ACADSB ZNF75D ABL1 ZNRD2 A1BG
Column: JAH3-15-e050850-s002.pdf-131-ZNF174

Paper: PMC13745104 (part 1 of 2)
